Paper: PMC12854593
Source: Rummagene, which extracts columns of genes from supplementary tables. Genes are given as human symbols even where the study used another organism, and not in the table's order.

Column: ao5c09045.nxml-1-class
Genes (9): SUPT20H C12orf57 C5 C2 C9 C7 C3 C6 C4A
